Paper: PMC9853064 (part 8 of 11)
Source: Rummagene, which extracts columns of genes from supplementary tables. Genes are given as human symbols even where the study used another organism, and not in the table's order.

Column: DataSheet_2.xlsx-MLN3006-gene
Caption: as determined by Seurat’s FindAllMarkers, across all clusters. Complete gene lists are given in **Supplementary File 2**  Click here for additional data file
Genes (1197): A2M, AASS, AATF, ABCA1, ABCA6, ABCG2, ABLIM3, ABRACL, ACACB, ACP5, ACSL4, ADA, ADAM9, ADAMTS1, ADAMTSL4, ADCY4, ADCY6, ADGRA3, ADGRE5, ADGRG5, ADGRG6, ADM2, ADORA2B, ADRB3, ADTRP, AFF2, AFF3, AGRN, AHCY, AIF1, AK7, AKIRIN2, AKR1B1, ALDH1A1, ALDOC, ALOX5, ALYREF, ANAPC11, ANAPC5, ANPEP, ANTXR2, ANXA1, ANXA2, ANXA3, ANXA6, AOC1, APBB2, APOE, APPL1, APRT, AQP3, ARAF, ARFGEF1, ARHGAP10, ARHGAP18, ARHGAP24, ARHGAP28, ARHGDIB, ARHGEF26, ARL6IP1, ARPC2, ARPC3, ARPC4, ARPC5, ASB2, ASF1B, ASPA, ASPHD2, ASPM, ASRGL1, ASS1, ATAD2, ATAD5, ATG16L1, ATG4D, ATL2, ATP10D, ATP1B1, ATP2B1, ATP5F1D, ATP5MC1, ATP5MK, ATP6V0A2, ATP6V0A4, ATP6V0D2, ATP7A, AURKB, AXL, B2M, B3GNT2, B4GALT5, BANF1, BANK1, BARD1, BASP1, BATF3, BCAM, BCAT1, BCL2A1, BCL6, BDH2, BEND5, BEND7, BEX3, BGN, BHLHE40, BHLHE41, BIN1, BIRC2, BIRC3, BLK, BLNK, BLOC1S6, BMAL1, BNIP3L, BPI, BRCA1, BRCA2, BRI3BP, BTD, BTG1, BTG2, BTK, BUB1, BUB1B, BZW1, C1QA, C1QB, C1QC, C1R, C2, C3, C3AR1, CACNB3, CACYBP, CADM1, CADM2, CADM4, CADPS2, CALML5, CAP1, CAPG, CAPN2, CAPN5, CASP2, CCDC34, CCDC69, CCDC80, CCDC88A, CCL17, CCL22, CCL8, CCNA2, CCNB1, CCNB2, CCND1, CCND2, CCNE2, CCR1, CCR10, CCR7, CCR9, CD14, CD163, CD164L2, CD180, CD19, CD1A, CD1D, CD1E, CD2, CD247, CD27, CD300H, CD37, CD38, CD3D, CD3E, CD3G, CD4, CD5, CD52, CD55, CD68, CD69, CD74, CD79A, CD79B, CD82, CD83, CD84, CD9, CD96, CDA, CDC20, CDC25A, CDC45, CDC6, CDCA2, CDCA3, CDCA5, CDCA7, CDCA8, CDH10, CDH17, CDHR1, CDK1, CDK2, CDKN1A, CDKN3, CEBPD, CEBPE, CENPA, CENPH, CENPK, CENPM, CENPN, CENPQ, CENPT, CENPU, CENPW, CEP350, CEP55, CERS4, CERS6, CFD, CFL1, CFP, CHAF1A, CHEK1, CHI3L1, CHN1, CISD1, CKAP2L, CKAP4, CKB, CLDN1, CLDN10, CLDN3, CLDN4, CLEC10A, CLEC12A, CLEC4A, CLEC4D, CLEC4F, CLEC5A, CLEC6A, CLEC7A, CLEC9A, CLIC2, CLSPN, CNIH4, CNR2, CNRIP1, COBLL1, CORO1A, COTL1, COX14, CPA5, CPT2, CR2, CREB5, CRIP1, CRIP3, CRYBA4, CRYBG2, CSF1, CSF1R, CSF3R, CSNK2B, CSRP2, CST3, CTR9, CTSA, CTSC, CTSD, CTSS, CTSW, CTSZ, CTTNBP2, CUL1, CUTA, CX3CR1, CXCL10, CXCL2, CXCL8, CXCL9, CXCR3, CXCR4, CXCR5, CYB561A3, CYBB, CYFIP2, CYP2S1, DAB2, DAPP1, DAZAP2, DCLK3, DCTPP1, DDAH1, DDX21, DEFB1, DEFB4A, DENND2C, DENND5B, DEPDC1, DEPDC1B, DEPDC5, DERL3, DEUP1, DFFB, DHFR, DIAPH3, DIXDC1, DLG3, DLGAP5, DLX3, DNAH11, DNAJB9, DNAJC3, DNAJC8, DNAJC9, DNER, DNLZ, DNM1, DNMBP, DNMT1, DOCK1, DOCK10, DOCK9, DOK2, DPP4, DPP7, DSCC1, DSN1, DTL, DTX1, DTYMK, DUSP1, DUSP2, DUSP6, E2F1, E2F8, EAF2, EBF4, ECM1, EDEM3, EDNRA, EDNRB, EEF1A1, EEF1G, EFR3A, EGLN3, EHD3, EHF, EIF1, EIF1AX, EIF1B, EIF3H, EIF3I, EIF3J, EIF3K, EIF4H, ELL2, ELL3, ELOVL4, ELOVL6, EMP1, EMP3, ENO3, ENO4, ENPP2, ENPP5, ENTPD8, ENTREP1, EPAS1, EPB41L2, EPB41L3, EPHA2, EPHX1, EPSTI1, ERN1, ESCO2, ESPL1, ESR1, ETS1, ETV1, ETV3, EXO1, EYA2, EYA3, F11R, F13A1, F2R, F2RL1, F2RL2, F5, FADD, FADS3, FAIM2, FAM107B, FAM184A, FAM221A, FAM229A, FANCI, FAU, FBXO17, FBXO5, FBXO9, FCER1A, FCER1G, FCER2, FCGR1A, FCGR2B, FCGR3A, FCGRT, FCMR, FCN1, FCRL3, FCRL4, FCRLA, FEN1, FGD2, FGL2, FKBP11, FKBP2, FLNB, FMNL2, FNBP1, FNBP1L, FNDC3B, FOLR2, FOS, FOSB, FOSL2, FOXM1, FRMD4A, FRMD6, FSCN1, FSTL3, FTH1, FXYD6, FYB2, FZD4, GALK1, GALM, GALNT16, GALNT3, GAPDH, GAPT, GAS6, GATA3, GBP2, GCSAM, GDA, GDF11, GDI2, GGT5, GHITM, GIMAP4, GIMAP5, GIMAP7, GIMAP8, GINS1, GINS2, GINS4, GJA4, GJA5, GLDC, GLIPR2, GLRX, GLUL, GMDS, GMNN, GNG11, GNG5, GNS, GOLPH3, GPBP1, GPC4, GPNMB, GPR132, GPR15LG, GPR174, GPR183, GPR52, GPR87, GPX1, GRAMD1B, GRAMD2A, GRN, GSN, GTF3C1, GUCY1A1, GYPC, H2AC11, H2AC4, H3C7, HCLS1, HCST, HELLS, HES1, HEXA, HINT1, HIRIP3, HIVEP1, HJURP, HK3, HMGB3, HMOX1, HNMT, HP, HPF1, HPSE, HRH2, HS3ST1, HSCB, HSD17B11, HSP90B1, HSPA1A, HSPB1, HSPB2, HSPH1, HVCN1, ICOS, ID2, ID3, IDO1, IDO2, IER3, IFI30, IFIT2, IGF1, IK, IKZF3, IL13RA1, IL15, IL16, IL18, IL1B, IL1RN, IL20RA, IL21R, IL2RB, IL4I1, IL7R, IMPDH2, INCENP, INPP1, INPP4B, IQGAP3, IRF4, IRF8, ISG15, ITGA6, ITGAL, ITGB2, ITGB3, ITM2B, ITM2C, ITPRIP, JAG1, JCHAIN, JUN, JUND, KCNH2, KCNJ2, KCNK16, KCNK17, KCNK6, KCNMB1, KCNN1, KCTD20, KIF11, KIF13B, KIF14, KIF15, KIF18A, KIF20A, KIF21A, KIF22, KIF23, KIF2C, KIF4A, KIF5B, KIF5C, KIFC1, KLF10, KLF4, KNL1, KNTC1, KPNA4, LAMP1, LAMP3, LAMTOR5, LASP1, LCK, LCP1, LDHA, LDLR, LFNG, LGALS1, LGALS3, LGALS9, LHFPL2, LIG1, LIMCH1, LIMD2, LIPA, LIPG, LMAN1, LPAR6, LRP1, LRRC1, LRRC25, LRRK1, LRRK2, LSMEM1, LSP1, LTA, LTB, LTB4R, LTBP1, LY6E, LY75, LYAR, LYN, LYZ, MAGEH1, MAL, MAN1A1, MAN1C1, MANBA, MAOA, MAP2, MAPK14, MARCKSL1, MATK, MATN2, MBD3, MCF2L, MCL1, MCM10, MCM2, MCM3, MCM4, MCM5, MCM6, MCM7, MDM2, MELK, MFNG, MGST1, MIS18BP1, MKI67, MKX, MMP14, MMP9, MMS22L, MND1, MNMIP1, MOB1B, MOSPD1, MPP1, MRC1, MS4A1, MS4A7, MS4A8, MSH2, MSH6, MSR1, MT2A, MT3, MTA3, MTFR2, MTHFD1, MTUS1, MUC1, MXD1, MXD3, MYBL2, MYCBP, MYH10, MYH9, MYO1B, MYO1D, MYO1G, MYOF, MYSM1, MZB1, NAAA, NACC2, NAGA, NAIP, NANOS3, NASP, NCALD, NCAPG, NCAPG2, NCAPH, NCOA7, NDC80, NDRG1, NDUFA11, NDUFA2, NDUFC2, NDUFS5, NDUFS6, NEDD8, NEIL3, NEK2, NEK3, NET1, NEURL1, NFE2, NKG7, NKIRAS1, NME2, NOCT, NPAS2, NPM3, NR1D1, NR1H3, NR4A1, NR4A3, NRN1, NRP1, NRTN, NSMCE1, NTNG2, NUAK2, NUB1, NUCB2, NUF2, NUP133, NUPR1, NUSAP1, NXN, NXNL2, NXT1, OCIAD1, OCIAD2, OCSTAMP, OLA1, OLR1, ORC1, OSBPL10, OSBPL8, OSM, OSTC, OXTR, P2RY6, PABPC1, PACC1, PADI4, PAFAH1B1, PAK1, PALB2, PAM, PARM1, PARPBP, PAX5, PBK, PCDHAC2, PCLAF, PCNA, PCNX1, PCOLCE, PCSK6, PDCD10, PDIA4, PDK4, PDLIM4, PECAM1, PELI1, PGAM1, PHGDH, PHYH, PI4K2A, PIGR, PILRA, PIM3, PITPNB, PKIA, PKIG, PKMYT1, PKN1, PLA2R1, PLAAT3, PLAC8, PLAU, PLAUR, PLBD1, PLCB4, PLD3, PLD4, PLEKHA5, PLEKHF1, PLEKHH3, PLEKHO2, PLK1, PLK2, PLK4, PLLP, PLPP1, PLPP3, PLSCR2, PLXNB2, PLXNC1, POLD1, POLD2, POLD3, POLQ, POLR1F, POLR1G, POU2AF1, PPA1, PPFIBP1, PPM1B, PPM1J, PPM1K, PPP1R14A, PPP1R15B, PPP1R18, PPP2R5C, PPP4C, PPT1, PRAM1, PRC1, PRCP, PRDM16, PRDM2, PRDX4, PRDX6, PRELID1, PRF1, PRKAR1B, PRKCQ, PRKD2, PROB1, PROCA1, PROS1, PROSER2, PRR11, PRR5, PRRC2A, PRSS12, PRUNE1, PSAP, PSAT1, PSMA3, PSMB4, PSMB9, PSMC3IP, PSMG4, PSPH, PTBP1, PTGER2, PTGIR, PTK2, PTK2B, PTMS, PTPN13, PTPN22, PTPRC, PTPRCAP, PTPRE, PTTG1, PVRIG, PYCARD, PYGB, PYROXD2, RAB10, RAB24, RAB30, RAB32, RAB3C, RAB5C, RAB7B, RAB8B, RAB9A, RABGAP1L, RAC1, RACK1, RAD51, RAD51AP1, RALA, RALB, RALGPS1, RALGPS2, RAMP1, RAMP2, RAP2B, RAPGEF5, RARRES1, RARRES2, RASA3, RASD2, RASGEF1B, RASSF8, RBX1, RDM1, RETN, RFC2, RFC3, RFC4, RFC5, RGCC, RGL1, RGS1, RGS19, RHOC, RIDA, RILPL2, RINL, RMI2, RNASE4, RNASE6, RNASET2, RNF128, RNF144A, RNF157, RNF19A, ROGDI, RORC, RPA3, RPIA, RRM1, RRM2, RTN3, RUBCNL, RUMY1, RUNX1T1, RUNX2, RUNX3, RWDD1, S100A10, S100A11, S100A12, S100A4, S100A8, S100A9, S1PR5, SACK1D, SAMHD1, SAMSN1, SASH1, SAT1, SBNO1, SCAMP5, SCPEP1, SDC1, SDC3, SDHC, SDK1, SDS, SEC62, SELENOF, SELENOK, SELENOM, SELENOP, SELENOS, SELL, SERPINB1, SERPINB6, SERPINB9, SERPINE1, SETBP1, SF3B5, SFPQ, SGO1, SGSM2, SH3BGRL, SH3BGRL3, SHCBP1, SHISA4, SHMT2, SHOX2, SIGLEC10, SINHCAF, SIRPA, SIT1, SKA1, SKA3, SKAP2, SLAMF7, SLAMF8, SLAMF9, SLC11A1, SLC13A3, SLC14A1, SLC16A1, SLC1A3, SLC1A4, SLC1A5, SLC22A17, SLC25A39, SLC25A5, SLC27A3, SLC2A3, SLC39A8, SLC40A1, SLC44A2, SLC46A2, SLC7A10, SLC7A11, SLCO2B1, SLCO5A1, SLFN11, SMAGP, SMARCA1, SMC2, SMCO4, SMIM7, SMPDL3A, SMS, SNAI1, SNCA, SNRPB2, SNU13, SNX10, SNX22, SNX3, SNX6, SOCS2, SOD2, SORBS3, SPC24, SPC25, SPCS3, SPDL1, SPIB, SPOCK2, SPP1, SPRY2, SREK1IP1, SRGAP1, SRGN, SRI, SRM, SRSF1, SRSF6, SRSF9, SSR2, SSR4, ST14, ST6GAL1, STAG2, STAMBPL1, STK4, STMN1, STOM, STRA6, STX2, STX7, STXBP3, SUCLG2, SULF2, SULT1A1, SVIL, SWAP70, SYNGR2, SYT5, TARS1, TBC1D4, TBC1D9, TBXA2R, TBXAS1, TCF19, TCF4, TCF7L2, TCN2, TENT5C, TEX12, TFEC, TGFBI, THSD4, TIFAB, TIMD4, TIMELESS, TIMP2, TIPE2, TLR4, TLR7, TM7SF2, TMCC3, TMED4, TMEM14C, TMEM150C, TMEM258, TMEM37, TMEM50B, TMEM51, TMT1A, TNFRSF13B, TNFRSF13C, TNFRSF17, TNFRSF1B, TNFRSF9, TNFSF13, TNFSF13B, TNFSF15, TNIK, TOMM20, TOMM6, TOP2A, TPM3, TPT1, TRA2A, TRA2B, TRAM2, TREM1, TREM2, TREML2, TRIM14, TRIM34, TRIM47, TRIP10, TRIP13, TROAP, TSPAN12, TSPAN15, TSPAN3, TSPAN33, TSPAN4, TSPAN7, TSPO, TTC28, TTC3, TTK, TUBA1A, TUBA1B, TUBB, TUBB4A, TUBB6, TXN, TXNDC5, TXNIP, TYMS, U2AF1, UBALD2, UBD, UBE2C, UBE2D2, UBE2Q1, UHRF1, UNC119, UPP1, UQCR10, UQCR11, USF2, UTRN, UXT, VASH1, VCAM1, VCAN, VEGFA, VIM, VIP, VNN2, VPREB1, VPREB3, VPS28, VPS35, VRK1, VSIG10L, VSIG2, VSTM1, VWA1, WARS1, WDFY4, WDHD1, WDR76, WDR83OS, WEE1, WIPI1, WNK1, WNT11, WNT5A, WWC2, XBP1, XCR1, XDH, ZAP70, ZFAND2A, ZFP36, ZFP36L1, ZFP36L2, ZFYVE9, ZNF365, ZNF367, ZNF507, ZNF608, ZNF827, ZNRF1, ZP3, ZPBP2

Column: DataSheet_2.xlsx-MLN0707-gene
Caption: as determined by Seurat’s FindAllMarkers, across all clusters. Complete gene lists are given in **Supplementary File 2**  Click here for additional data file
Genes (1212): A2M, AANAT, AATF, ABCA1, ABCA6, ABCG2, ACOD1, ACP5, ACTG1, ADA, ADAM28, ADAM8, ADCY4, ADCY6, ADCY8, ADD3, ADGRG5, ADH5, ADM, ADM2, ADRB3, ADTRP, AFF2, AGPAT2, AGRN, AHCY, AIF1, AK7, AKAP12, AKAP5, AKR1B1, ALDH1A1, ALG5, ALOX5AP, AMOTL1, AMPD3, ANAPC11, ANGPTL7, ANKRD37, ANPEP, ANXA1, ANXA2, ANXA6, AOC1, APBA1, APBB2, APLP2, APOE, APP, APPL1, AQP3, ARFGEF1, ARHGAP1, ARHGAP10, ARHGAP18, ARHGAP24, ARHGAP28, ARHGAP5, ARHGDIB, ARL11, ARL4A, ARMH1, ARPC2, ARPC4, ARPC5L, ARRB2, ARRDC3, ASAH1, ASCL2, ASF1B, ASGR1, ASPA, ASPHD2, ASPM, ASRGL1, ASS1, ATAD5, ATG16L1, ATG4D, ATOX1, ATP13A3, ATP1A1, ATP1B1, ATP6V0A1, ATP6V0A2, ATP6V0A4, ATP6V0D2, AURKB, AXL, B2M, B3GNT2, B4GALT5, B4GALT6, BAIAP2L1, BANK1, BASP1, BATF3, BCAM, BCAT1, BCL11A, BCL2A1, BCL2L15, BCL6, BEND5, BEX3, BEX5, BFSP2, BGN, BHLHE40, BIN1, BIRC2, BIRC5, BLK, BLNK, BMAL1, BPI, BRCA2, BRI3BP, BTD, BTF3, BTG1, BTG2, BUB1, BUB1B, BZW1, C1QA, C1QB, C1QC, C1QTNF1, C1R, C2, C3, C3AR1, C7, CACNB3, CADM1, CADM2, CADM4, CALML5, CAMK4, CAPG, CAPN2, CASP4, CASS4, CAST, CBX6, CCDC106, CCDC136, CCDC152, CCDC167, CCDC34, CCDC50, CCDC68, CCDC88A, CCL3, CCL8, CCNA2, CCNB1, CCNB2, CCND2, CCR1, CCR10, CCR5, CCR7, CD101, CD14, CD163, CD164, CD164L2, CD180, CD1B, CD1D, CD1E, CD2, CD209, CD247, CD27, CD300LB, CD300LG, CD37, CD38, CD3D, CD3E, CD4, CD44, CD5, CD52, CD53, CD55, CD5L, CD63, CD68, CD69, CD74, CD79A, CD79B, CD81, CD83, CD84, CD96, CDA, CDC20, CDC25A, CDC42EP1, CDC42EP2, CDC45, CDC6, CDCA2, CDCA3, CDCA5, CDCA7, CDCA7L, CDCA8, CDH1, CDH10, CDH17, CDH3, CDHR1, CDK1, CDK18, CDK2AP2, CDKN1A, CDKN3, CEACAM1, CEBPD, CEND1, CENPA, CENPE, CENPF, CENPK, CENPN, CENPT, CENPW, CEP55, CERS4, CERS6, CFAP36, CFD, CFP, CHAF1A, CHEK1, CHI3L1, CHN1, CHPT1, CHRNE, CHST2, CITED4, CKAP2, CKAP2L, CKAP4, CKB, CKS2, CLCN1, CLDN1, CLDN10, CLDN3, CLDN4, CLEC10A, CLEC12A, CLEC4A, CLEC4D, CLEC4E, CLEC4F, CLEC4G, CLEC5A, CLEC6A, CLEC9A, CLGN, CLSPN, CNIH2, CNN3, CNRIP1, COBLL1, COL27A1, COL5A1, COLEC12, CORO1A, COXFA4, CPA5, CPPED1, CR2, CREB3L2, CREB5, CREG1, CRIM1, CRIP1, CRIP3, CRISPLD2, CRTAM, CRYBA4, CRYBG2, CRYBG3, CSF1R, CSF3R, CSRP2, CST3, CST7, CSTB, CTDSPL, CTSA, CTSB, CTSC, CTSD, CTSH, CTSK, CTSS, CTSW, CTSZ, CTTNBP2, CTXN3, CUL1, CWC27, CX3CR1, CXADR, CXCL10, CXCL2, CXCL9, CXCR3, CXCR5, CYB561A3, CYBB, CYFIP2, CYP2S1, DAB1, DAB2, DAGLB, DBNDD1, DCLK3, DDIT4, DDR1, DEFB1, DEFB4A, DENND4A, DENND5B, DEPDC5, DERL3, DEUP1, DHFR, DHRS11, DHRS9, DIAPH3, DIRAS2, DIXDC1, DLG3, DLGAP5, DLX3, DNAH11, DNAJB4, DNAJC9, DNASE1L3, DNASE2, DNER, DNMBP, DNTT, DOCK1, DOCK9, DOK2, DOK5, DPP4, DPP7, DRC10, DSCAML1, DTL, DTX1, DTYMK, DUSP1, DUSP2, DUSP5, DUSP6, DUT, E2F8, EAF2, EBF4, ECE1, ECT2, EDEM3, EDNRB, EEF1A1, EEF1B2, EEF1G, EFNA1, EHD3, EHD4, ELL3, ELN, ELOVL4, EMB, EMID1, EMP3, ENO3, ENO4, ENPP2, ENTPD8, EPAS1, EPB41L2, EPB41L3, EPB41L4A, EPHA1, EPHB3, EPHX1, ERBB3, ERCC6L, ERICH5, ERLEC1, ESCO2, ESPL1, ESYT1, ETS1, ETV1, ETV3, EYA2, EZR, F13A1, F2R, F2RL1, F2RL2, F5, FABP2, FABP5, FADD, FADS3, FADS6, FAIM2, FAM107B, FAM171A2, FAM181B, FAM20C, FAM229A, FANCD2, FANCI, FAU, FBXO17, FBXO5, FCER1A, FCER1G, FCER2, FCGR3A, FCGRT, FCMR, FCN1, FCRL3, FCRL4, FCRLA, FEN1, FGD2, FGF2, FGF9, FGL2, FICD, FKBP11, FKBP2, FLNB, FLOT2, FNBP1, FNBP1L, FOLR2, FOS, FRMD4A, FRMD4B, FRMD6, FSCN1, FSTL3, FTH1, FTL, FXYD6, FYB2, FZD4, GABARAPL2, GADD45B, GALK1, GALM, GALNT7, GAPDH, GAPT, GAS6, GATA3, GCAT, GCH1, GCNT1, GCSAM, GDI2, GFRA2, GGCT, GIMAP4, GIMAP5, GIMAP7, GIMAP8, GINS1, GINS2, GLDC, GLIPR2, GLUL, GMDS, GMFG, GMNN, GNG11, GNG5, GNLY, GNS, GPBP1, GPNMB, GPR132, GPR155, GPR15LG, GPR174, GPR183, GPR34, GPR37, GPR4, GPR52, GPR87, GPX1, GPX3, GPX7, GRAMD2A, GRN, GRP, GSN, GSTP1, GTF3C1, GUCY1A1, GYPA, H2AZ1, H3-3A, H3-3B, H3C7, HCK, HELLS, HERPUD1, HES4, HEXA, HIVEP1, HJURP, HK3, HMGB3, HMMR, HMOX1, HNMT, HNRNPA1, HOPX, HP, HPSE, HS3ST1, HSH2D, HSP90AB1, HSP90B1, HSPB2, HTRA1, HVCN1, ICOS, ID2, ID3, IDO1, IDO2, IER3, IER5L, IFI30, IFI6, IFIT1, IFIT2, IFITM3, IFT27, IGF1, IKZF3, IL13RA1, IL15, IL16, IL18, IL18BP, IL1B, IL1R1, IL1RN, IL20RA, IL21R, IL7R, IMPA2, INPP1, INPP4B, IQGAP2, IRF4, IRF8, ISG15, ITGA2B, ITGA6, ITGAL, ITGAM, ITGAV, ITGB2, ITGB5, ITGB7, ITM2B, ITM2C, ITSN1, JAG1, JCHAIN, JUN, KANK1, KCNH2, KCNIP3, KCNK1, KCNK12, KCNK16, KCNK17, KCNMB1, KCNN1, KCNN4, KCNT1, KCP, KCTD20, KEL, KIAA0319, KIF11, KIF13B, KIF15, KIF18A, KIF20A, KIF20B, KIF21A, KIF22, KIF2C, KIF4A, KIF5C, KIFC1, KIRREL2, KIT, KLK1, KLRK1, KNL1, KNTC1, KRT10, LAMP1, LAMP3, LAPTM5, LARGE2, LASP1, LBH, LCK, LCN2, LCP1, LDLR, LFNG, LGALS1, LGALS3, LGALS9, LHFPL2, LIG1, LILRA4, LIMCH1, LIMD2, LIPA, LPAR6, LRRC1, LRRC25, LRRK1, LRRK2, LSMEM1, LSP1, LTB, LTB4R, LY6D, LY6E, LY75, LY86, LYN, LYZ, LZTS1, MADCAM1, MAFF, MAGEH1, MAL, MAN1C1, MAOA, MAP2, MAP7, MARCKSL1, MARCO, MASTL, MATN2, MCF2L, MCM10, MCM2, MCM3, MCM4, MCM5, MCTP2, MDK, MEF2B, MEN1, MFNG, MGAM, MGST1, MGST2, MIF, MIS18A, MIS18BP1, MKI67, MKX, MMP14, MMP19, MMP28, MND1, MNMIP1, MOB1B, MOSPD1, MPP1, MPP7, MRC1, MS4A1, MS4A7, MS4A8, MSR1, MT2A, MT3, MTA3, MTFR2, MTHFD1, MTSS1, MTUS1, MUC1, MUC20, MXD1, MYBL2, MYCBP, MYCL, MYCN, MYH10, MYH9, MYL9, MYO1B, MYO1G, MYO6, MYO9A, MZB1, NAAA, NACA, NAGA, NAIP, NANOS3, NAV2, NCALD, NCAPG, NCAPG2, NCAPH, NCF1, NCOA7, NDC80, NDRG1, NEDD9, NET1, NFAM1, NFE2, NGF, NIBAN1, NIBAN3, NKG7, NLRP3, NME2, NMI, NOCT, NOTCH3, NPAS2, NPC2, NR1H3, NR4A1, NRG1, NRIP3, NRN1, NRTN, NSMCE1, NTNG2, NUB1, NUCB2, NUF2, NUP210, NUSAP1, NXN, NXNL2, OCSTAMP, OLFML2B, OLR1, OPTN, OSBP2, OSBPL10, OSM, OSTF1, OSTN, OTULIN, OXCT1, OXTR, P2RY6, P4HA1, PABPC1, PACC1, PACSIN1, PADI4, PAK1, PAM, PARM1, PARPBP, PARVB, PAX5, PBK, PCDHAC2, PCLAF, PCNX1, PCOLCE, PCSK6, PDE9A, PDGFA, PDIA4, PDK4, PDLIM2, PDLIM4, PEBP1, PELI3, PEPD, PFKFB4, PGA5, PGAM1, PHACTR4, PHGDH, PHLDA1, PHYH, PI4K2A, PIGR, PILRA, PIM1, PIM3, PKIA, PKIB, PKM, PKMYT1, PLA2R1, PLAAT3, PLAC8, PLAU, PLBD1, PLCB4, PLCD1, PLD3, PLD4, PLEKHA5, PLEKHF1, PLEKHG5, PLEKHH3, PLPP1, PLPP3, PLSCR2, PLVAP, PM20D2, PNMA2, PNP, PODNL1, POLG2, POLR1F, POU2AF1, PPA1, PPARG, PPFIBP1, PPIB, PPIC, PPM1J, PPM1K, PPM1L, PPP1R14A, PPP1R15B, PPP1R18, PPP1R1B, PPT1, PRAM1, PRC1, PRDX1, PRDX4, PRELID1, PRF1, PRKCQ, PRKD2, PROB1, PROCA1, PROS1, PRR11, PRR5, PRSS12, PSAP, PSAT1, PSMA7, PSMB8, PSMB9, PSTPIP1, PTGDR2, PTGIR, PTGS1, PTK2, PTMS, PTPN12, PTPN22, PTPRC, PTPRCAP, PTPRE, PTTG1, PVR, PYCR1, PYROXD2, RAB30, RAB32, RAB3C, RAB7B, RAB8B, RAB9A, RABGAP1L, RAC1, RACK1, RAD51, RAD51AP1, RALA, RALGPS2, RAMP1, RAMP2, RAP2B, RARRES1, RARRES2, RASAL3, RASD2, RETN, RETREG1, RGCC, RGL1, RGS1, RGS10, RGS3, RHOC, RIDA, RINL, RIPOR2, RMI2, RNASE4, RNASE6, RNF128, RNF19A, ROGDI, RORC, RRAD, RRAGD, RRM2, RTN1, RTN3, RUBCNL, RUNX1T1, RUNX2, RUNX3, S100A10, S100A11, S100A12, S100A4, S100A8, S100A9, S1PR1, S1PR5, SAMD13, SAMHD1, SAMSN1, SAPCD1, SASH1, SAT1, SCARA5, SCARB1, SCD, SCIN, SCN3A, SCPEP1, SDC1, SDC3, SDK1, SEC11C, SEC61B, SEL1L3, SELENOK, SELENOM, SELENOP, SELL, SEMA4C, SEPTIN7, SERINC2, SERPINB1, SERPINB6, SERPINB9, SERPINE1, SESN1, SETBP1, SGCA, SGO1, SGPL1, SGSM2, SH3BGRL, SH3BGRL3, SHISA4, SHTN1, SIGLEC1, SINHCAF, SIRPA, SIRPB1, SIT1, SKAP1, SKAP2, SLAMF6, SLAMF7, SLAMF8, SLAMF9, SLC11A1, SLC14A1, SLC16A11, SLC16A3, SLC1A3, SLC1A4, SLC1A5, SLC22A17, SLC25A19, SLC25A5, SLC25A6, SLC27A3, SLC29A1, SLC2A3, SLC2A6, SLC38A5, SLC39A8, SLC40A1, SLC44A2, SLC46A2, SLC4A3, SLC7A10, SLC7A11, SLC7A7, SLC7A8, SLC9A1, SLCO2B1, SLCO5A1, SLFN11, SLIT1, SMARCA1, SMC2, SMCO4, SMIM5, SMOC1, SMPDL3A, SNAI1, SNCA, SNX10, SNX22, SNX3, SOCS2, SOD2, SORBS3, SORL1, SPAG5, SPC24, SPIB, SPINT1, SPINT2, SPN, SPOCK2, SPP1, SPRY2, SQOR, SQSTM1, SREK1IP1, SRGAP1, SRGN, SRI, SRSF12, SSR4, ST14, ST6GAL1, STAMBPL1, STEAP3, STK4, STMN1, STOM, STRA6, STRBP, STX3, SUCO, SULF2, SULT1A1, SYNDIG1L, SYNE2, SYNGR2, TAFA4, TAGLN2, TAL1, TALDO1, TARS1, TBC1D10C, TBC1D15, TBC1D4, TBX21, TBXA2R, TCF19, TCF4, TCF7L2, TCN2, TENT5C, TEX12, THBS1, THSD4, TIFAB, TIMD4, TIMM44, TIMP2, TIPE2, TJP2, TKT, TLR3, TLR4, TLR9, TMCC3, TMEM106C, TMEM132A, TMEM150C, TMEM236, TMEM26, TMEM37, TMEM38A, TMEM86A, TMIGD3, TMT1A, TNFRSF10D, TNFRSF13B, TNFRSF13C, TNFRSF17, TNFRSF25, TNFRSF9, TNFSF13, TNFSF13B, TNFSF14, TNIK, TNS1, TOP2A, TPD52L2, TPP1, TPT1, TPX2, TRAM2, TREM1, TREM2, TREML2, TRIM47, TRIP10, TRIP13, TSKU, TSPAN15, TSPAN3, TSPAN4, TSPAN5, TSPAN7, TSPAN9, TSPEAR, TSPO, TTC7A, TTK, TUBA1A, TUBA1B, TUBA4A, TUBB, TUBB6, TUT4, TVP23A, TXN, TXNDC5, TXNIP, TXNL1, TYMS, TYROBP, UBA52, UBD, UBE2C, UCHL1, UHRF1, ULK2, UNC119, UNC5B, UPP1, UQCRH, VASH1, VCAN, VIM, VIP, VNN2, VPREB1, VPREB3, VSIG2, VSIG4, WARS1, WDFY4, WIPI1, WLS, WNK1, WNT11, WNT5B, WWC2, WWP1, XDH, ZAP70, ZBTB10, ZBTB32, ZEB2, ZFP36, ZNF365, ZNF366, ZNF507, ZNF618, ZP3, ZPBP2
